Paper: PMC5495126
Source: Rummagene, which extracts columns of genes from supplementary tables. Genes are given as human symbols even where the study used another organism, and not in the table's order.

Column: supp_gad.295857.117_Supplemental_TableS2.xlsx-GSEA_gene_sets-Pairwise_comp-Gene_Sets_enriched_in_Phf6KO_cells
Caption: Supplemental Material
Genes (75): SAT1 LY86 UBP1 FBXO11 ABLIM1 PDE7A TIRAP CAPN1 CASP9 SAMHD1 ATP6V0B IAH1 RALGPS2 MS4A1 BTG2 CLK1 AKIRIN1 GNS FCGR2B RBM39 ATP6AP1 PTPRC ZFP36 RHOQ LYN PTK2B BLK TUT7 DIP2B JARID2 HLA-G CD79B NFKB1 TMEM50B ADCY7 ERP29 IL10RA FCRLA TRAF5 DTX1 S1PR1 TMEM71 TANK BIRC3 CD72 RGS14 CNR2 BTG1 LPGAT1 GUCD1 TRAF3 CCNDBP1 FAM3C CD2 ZFP14 KLF2 NBR1 ERO1B TRNT1 TK2 UBLCP1 PNRC2 CD22 CYTIP IL4R TSNAX MCL1 UBE2H GPCPD1 CD74 SLC25A53 NFKBIZ SMIM14 LSP1 FAM107B

Column: supp_gad.295857.117_Supplemental_TableS2.xlsx-GSEA_gene_sets-Pairwise_comp-Unnamed_1
Caption: Supplemental Material
Genes (56): BIRC3 RASA3 CTSS CXCR5 GNS DOCK2 RGS14 IL2RG CTSH LCP1 GGA2 SAMHD1 CAPG CD22 IL4R MS4A1 HLA-DQA1 MCL1 IL10RA PTPN6 SERPINB1 BTG1 HLA-DMB SLC25A53 LY86 SEMA4D SIPA1 PIP4K2A LPP WIPF1 ITGAV PXK CD79B CD40 ALDH2 IRF8 RIPOR2 UBA7 PTPRC GMIP CNR2 LAT2 ADCY7 LTB SNAPIN CD74 SOAT1 DTX1 MACF1 HLA-DMA GPR65 VCAM1 HIP1R CAPN1 CD83 TAPBP

Column: supp_gad.295857.117_Supplemental_TableS2.xlsx-GSEA_gene_sets-Pairwise_comp-Unnamed_2
Caption: Supplemental Material
Genes (52): CD72 CAPN1 CD40 GRN TAPBP PML PXK GPR65 GUCD1 HCK MCL1 ADCY7 DTX1 BIRC3 IFI30 LY86 SELENOW GGA2 PTPRC CAPG GNS GPCPD1 GDPD5 HLA-DMB LAT2 ATP6V0B SEMA4D BTG1 EIF4A1 DUSP6 TMEM50B MS4A1 PTPN6 SMAP2 TRAF3 GMIP CD74 PIP4K2A HLA-DMA JARID2 LY6D LIMS1 CNR2 SLC25A53 LYN CTSS RGS14 RHOQ SAMHD1 CD83 ERO1B IL10RA

Column: supp_gad.295857.117_Supplemental_TableS2.xlsx-GSEA_gene_sets-Pairwise_comp-Unnamed_3
Caption: Supplemental Material
Genes (87): ETS1 IFNGR1 PTPN6 MAN1A1 MYCBP2 SLC71A2 CNOT6L GGA2 ADCY7 TBC1D14 BARX1 PPM1M GPR65 SORL1 POU6F1 EEIG1 LAT2 ABCA1 MAP3K8 YTHDC1 NCF4 JAK2 CD40 LY86 RGS14 MAP2K1 IRF8 RAB8A APOE MS4A1 EBI3 RAP1GDS1 RASA3 RIPOR2 HLA-DMB CR2 TMOD3 LCP1 MEF2C IL2RG B4GALNT1 PHTF2 HLA-DQA1 LPP SDF2 ID3 CTSH ARHGEF3 PIP4K2A CMTM6 FOXD4 MACF1 HLA-DMA VPS28 PTPRC CER1 SMAP2 SH3BP2 IL10RB MCL1 ZFP36L1 HLA-DOB SELL PISD SAMHD1 HLA-DRB1 CTSS HLA-G WDR43 GNPNAT1 FAM76B OSBPL5 IL10RA CD83 ADD1 SLC4A7 SGPP1 RMI1 C12orf57 FCER2 ADRB2 CXCR5 PEA15 HLA-DOA CD74 DGCR6 PXK

Column: supp_gad.295857.117_Supplemental_TableS2.xlsx-GSEA_gene_sets-Pairwise_comp-Unnamed_4
Caption: Supplemental Material
Genes (163): SSX2IP JADE1 CCNE1 STIM1 ATP5F1D PSAT1 CRIP2 MMP14 HAUS6 HTT NSMF ABR RACGAP1 POLA1 NEDD4 RFC5 AZIN1 UBE2C TMPO LIG1 RRM2 HELLS KIF20A CDKN3 AURKA KIF23 RPL10 GSN CASP3 GPHN NUCKS1 HES1 FEN1 TOP2A EDN2 CDCA5 MKI67 RPA1 PCLAF VPS72 RRM1 TK1 ACY1 CCNA2 CCNB1 DDX19A PPP2CA MCM10 SNX2 CIT PPP1CA RAN KPNA2 TUBB ZNF358 NEK2 TUBA1B NME2 ANP32E CDK1 FLII HLA-DQB1 CENPE PSMC3 CALM2 RAD54L U2AF1 IL4 ARL1 ECT2 TUBA3C CBX1 NT5DC2 UBE2T CBX5 ANLN ACTN4 CDKN1A CHAF1B ANP32B NASP CDC20 TUBB3 H2AX DCTPP1 CCNB2 CKS2 CDKN2C RAMP1 SMC4 TTK HLA-DRB1 PIH1D1 CENPL PPIA STMN1 AURKB KIF2C SPDL1 E2F8 FAM111A KIN XPO1 HMGB2 CIP2A HMGB3 LDHA PCK2 MCM6 BUB1 DNMT1 GSPT1 AARS1 NUSAP1 PLK4 INCENP MELK MYH11 MCM5 HOXC5 MYEF2 TRIM46 KIF4A COIL CKAP5 DBF4 ENO1 IPO5 TRIP13 SGO1 DUT ANP32A CDC25C HMMR NCAPH RFC3 TUBA1A DNA2 CDCA3 KIF22 CKS1B DLGAP5 RBL1 UBE2S SMC2 NUDC CTC1 MTHFD2 EIF2AK2 CDC45 RAD51 HSPA8 CENPA CAMP NCAPH2 PRC1 MIS18BP1 SLC29A1 TUBB4B ITGB7 WDHD1 BRCA2 IDE

Column: supp_gad.295857.117_Supplemental_TableS2.xlsx-GSEA_gene_sets-Pairwise_comp-Unnamed_6
Caption: Supplemental Material
Genes (45): SEPTIN9 MYD88 CD79A IL7R POU2AF1 CD40 PAX5 IRAK1 EBF1 ITGAL CD38 IL3RA IGHMBP2 NUP98 MZF1 PML SPIB IGBP1 SIGLEC8 TNFRSF13B RUNX1 TCF3 PROM1 BTK GYPC IRF4 BLNK CBFA2T2 RAG2 NCF4 SYK SLC22A2 GATA1 ANPEP MLF2 CD19 PTPRC MNDA CSF3R IKZF1 MPO RAG1 CXCR4 CD33 CSF1R

Column: supp_gad.295857.117_Supplemental_TableS2.xlsx-GSEA_gene_sets-Pairwise_comp-Unnamed_7
Caption: Supplemental Material
Genes (80): UBE2E3 PGM1 DUSP10 PPP1R18 COTL1 CAV1 PCDH7 GBP3 IFI16 SOCS5 ELL2 EGFR AKR1C3 UPP1 MSN IL15RA LAMB3 PRNP LIMA1 ANTXR2 GNG12 MET DPYD ZNF559 DENND2B FSTL1 ZYX ANXA1 MAML2 NNMT FXYD5 IFIT3 DCBLD2 CAST SAMD9L CAVIN1 TGFBR2 AGPS EPHB2 RAI14 P3H2 ITGA5 RAC2 LAYN F3 EXT1 TGFBI TNFRSF21 BTN3A3 ARHGAP29 CALD1 LYN PDGFC BTN3A2 JAG1 CCDC50 LARP6 REXO2 CDC42EP3 OSMR SH3KBP1 CAV2 ELK3 POPDC3 KCTD12 COL5A1 PSMB8 NDC80 RIPK4 PSMB9 PARVA F2RL1 MYO10 PALM2AKAP2 MAP7D1 TFPI PLAU EPHA2 SNAI2 INPP1

Column: supp_gad.295857.117_Supplemental_TableS2.xlsx-GSEA_gene_sets-Pairwise_comp-Unnamed_8
Caption: Supplemental Material
Genes (115): FZD2 IL7R IL13RA1 OAS2 LY86 DNTT CRYGD RPS24 RPL23A EPB41L3 CEBPD HLA-C RPL41 MS4A4A F13A1 IRF7 GSDME ME1 SORL1 CAPN3 CDH2 MYOF GLIPR1 HLA-DMB KLF2 TGFBI HLA-B IRF8 IL10RA RPL18A HAL ADA2 INSR RPL32 ADD3 CSF1R PTPRE VAMP5 DACT1 CLEC4A LILRB3 ACTG1 GATA3 LILRB4 SH3BP4 SLC1A3 KLF4 CLEC5A NKG7 CCR2 HMHB1 RPS11 RPL30 BCL6 CSTA NINJ1 NOP53 ADA BTG2 MS4A6A ANXA5 MVP MYLK JAM2 MAFB BCR PRNP GPR137B MCL1 S100A9 ADAP2 FAAH VPREB1 BLNK IL16 IFI30 RPS12 S100A8 PROM1 CCR7 KCNE5 GPX3 LHFPL6 HERC5 ZNF124 MYO5C CST7 ISG20 FLT3 FLNB GAS7 MPO TCF7 LPL SGCB MNDA ANK3 MN1 GAPDH TLR2 RPLP1 SLC16A7 SATB1 SELL EEF1A1 RPL39 ELANE CRHBP CD53 FGL2 RPS17 GADD45B RPS15 TERT FGFR1

Column: supp_gad.295857.117_Supplemental_TableS2.xlsx-GSEA_gene_sets-Pairwise_comp-Unnamed_10
Caption: Supplemental Material
Genes (91): BMP2 IL1RN PTX3 FN1 EGFR GABARAPL1 TNIP1 IL7R IFNAR2 ICAM1 GPRC5B CXCL10 WNT5A PDPN CYP27B1 LITAF BCL2A1 IRF1 MMP1 TNF TNFAIP8 RAC2 CSF2 MAPK9 SOD1 IL1A VEGFA MT3 XPC TAP1 CXCL6 RARRES1 SPRR1B KRT6B ARHGDIA TNFAIP3 CCL2 CCL20 RELA WFDC2 ERCC1 MMP14 TNFAIP6 PNRC1 CXCL11 CD9 BIRC2 CCL5 CCNH MMP9 CFLAR SERPINE1 MTSS1 MAP2K3 NFKBIA CD83 GBP1 CXCL3 IL1B SERPINB2 TIAM1 RND3 IL6 KRT10 OLR1 KRT14 IL32 SOD2 TNC EFNA1 ITGB6 PLAU NPR1 GSTO1 RAC1 CDH3 KRT7 SLC7A2 STAT5A VIM TRAF1 CXCL8 TNFAIP2 IL15 SAA1 GADD45A ESM1 NFKB1 ARHGDIB CDKN1A PLAT

Column: supp_gad.295857.117_Supplemental_TableS2.xlsx-GSEA_gene_sets-Pairwise_comp-Unnamed_11
Caption: Supplemental Material
Genes (83): CXCL3 TAPBP CXCL10 TNIP1 CXCL6 NFKBIA DRAM1 HLA-B ANO9 SLC7A2 IFI30 CASP1 NCEH1 UBD CXCL8 CTHRC1 SSPN TNFAIP3 LAMB3 LIPG OXR1 SAMHD1 TLR2 CXCL2 CCL11 OAS3 CX3CL1 ATP13A3 RAC3 FTH1 OAS2 CSF1 GBP1 HSD17B11 OAS1 IFIT1 IL7R MMP3 DNAJA1 ACKR3 IFIH1 MX1 PARP14 MMP10 RABL3 BIRC3 C1QTNF1 LGALS9 APOL3 PLA1A SLC15A3 SPAG9 CCL20 CCL7 SMAD3 IFI44L RIPK2 DENND11 ITGAV MX2 TNFAIP2 LGALS3BP ICOSLG ICAM1 CMPK2 DDX60 SERPINE1 SAMD9L RHOB VCAM1 BST2 HLA-C CXCL11 CCL8 C1S APOL1 SAT1 IL32 SOD2 INHBA CCL2 BPGM HLA-A

Column: supp_gad.295857.117_Supplemental_TableS2.xlsx-GSEA_gene_sets-Pairwise_comp-Unnamed_13
Caption: Supplemental Material
Genes (133): ARL4A SCHIP1 HBZ RAP1GAP CFH PLVAP CPXM1 SH3BP4 HYCC2 ENC1 RABGAP1 DPYSL4 MAP1A DAB2 FNDC3B XIRP1 ADM KISS1R MOSPD3 SNTA1 TULP3 BBX DDN CST7 PIK3IP1 CTNS CDHR1 RASGEF1A CYSTM1 LTB PHLDA1 TRIM46 HSPA2 CCDC102A TIPE3 NT5C3B MTHFD1 DUSP5 ALKAL2 ZNF609 IL4I1 SYNE3 NAAA FAM131A CTSH GBP4 UPK1A KRABD3 PLXNA3 P2RX4 IGFBP4 NAALADL1 GATA2 OSBP2 F2RL1 ST3GAL4 GGT5 SLC6A9 TGM2 TJP2 SAMSN1 GYPB TLE3 PPFIA4 PRPS1 RUBCN CBS SLC9A7 SEMA6C VASN AMACR NDRG1 SOS1 SLC2A10 CD40LG ENPP3 CDKN1C ADGRG5 SLC25A37 TP53INP2 A4GALT SPAG4 TGFBR1 HSPA6 TRIB3 MIIP TMEFF2 RHAG DCPS DAPK1 MUC1 FGF11 HILPDA IL4R TRIM58 ST3GAL5 CIART ITGA2 CD1A MYO10 DHRS3 TARP PLEKHA4 SMAP2 DDIT4 TMEM116 CALB2 RHEBL1 NUDT4B MEX3D IGFBP5 PIM1 NIBAN2 IL3RA NOD1 CISH P4HA2 FBXO6 CTXN1 FCER2 IL18RAP BATF3 PFKFB4 CERCAM TNFRSF4 SLC25A4 UBAC1 PCSK9 STK17B POU2F1 NCS1 CTSZ PHACTR1

Column: supp_gad.295857.117_Supplemental_TableS2.xlsx-GSEA_gene_sets-Pairwise_comp-Unnamed_15
Caption: Supplemental Material
Genes (184): RUNX3 SLA APOBR PDLIM1 SETX TESC TSC22D1 TIMP3 IGFBP2 ASRGL1 BIN2 GPR183 CST7 ZFP36L2 XK IL7R TYROBP EHD3 CYBB ITGAL CTSG CD48 RASSF2 SLC16A7 FPR2 EXOSC4 RHOH TPM1 CIAO1 IL1RN MAGEF1 CRCP STAB1 ANPEP SMOX ITGA2B SOCS1 DYRK2 MS4A3 S100A9 C11orf21 SASH3 PLXNC1 LAT2 BIRC3 CEBPE SLC1A4 ARHGEF10 DUSP10 GPR35 IL9R SLC48A1 ZBTB16 TEAD3 CCND1 CBFA2T3 LDLRAP1 ACSL1 CYP1B1 FADS1 SLC16A3 AQP3 CAMK1 KLF1 CSF1 SLC27A2 IGFBP5 SPI1 MBP PRKCD HBB RAMP1 MYCN PLPP1 PRMT2IP NKG7 GMPR LGALS1 IL6R TMEM156 IL10RA MYL4 LTB KCNH2 CXCR4 CHST12 CKAP4 SELPLG CLC PDXK GATA1 PLAC8 RARA FCER1A CAPG HDC TUBA4A XYLT1 IL7 SH3BGRL3 CCNA1 CD244 TPCN1 CCR7 S100A4 TNFSF13 RNF125 PLCH1 PIK3CB ADGRE2 ALOX5AP RBM38 CEBPA IRF8 CD36 TGFBI EGR3 P2RX5 DMTN GSR MMP2 ZNF787 MICAL2 PTPN12 E2F8 LCP2 CD82 IL17RA JUND STK10 ACTN1 RMND5B RPS6KA1 GATA2 LST1 S100B GFI1B KCNK5 CSTA CYP51A1 CD33 ABCC4 FHL2 PTPN22 PRG2 NEFH BCOR FUT7 ELOVL6 PLP2 TARP TRAF4 NFE2 OGG1 LDLRAD4 DOK2 RGS14 GSE1 FCGR2A NCF4 MGAT1 CD52 CD55 CCND3 KBTBD11 NOD2 SLC43A3 CSF2RB TFR2 PMP22 ADCY7 LAPTM5 SLC7A5 FADS2 ANK1 CFLAR SLCO3A1 GALNT6 CCL2 HBD FLOT2 IGFBP4 SLCO4C1 ITGA6

Column: supp_gad.295857.117_Supplemental_TableS2.xlsx-GSEA_gene_sets-ICA_Sig2-Gene_Sets_enriched_in_Phf6KO_cells
Caption: Supplemental Material
Genes (180): SMAGP STAP1 IFNGR2 MS4A1 IRF8 SCARB1 TUBB6 CIITA LY86 YBX3 MARCHF1 FCER2 SHMT2 VAV3 BLK VPREB3 SCPEP1 SP140 CD79A LARGE1 SLC17A9 RHBDF2 TLR7 MICAL3 SYNGR2 SYK ALOX5 CLCN6 PAX5 BCL7A ADAM28 MZB1 MTSS1 JUN CLIC4 DYRK4 PKIG MARCKS CD180 BASP1 LAMC1 SLC7A7 GNG7 ORAI3 TIMELESS PLEKHF2 GFOD1 KMO MEF2A TCF4 FADS3 PTPRK SYBU OPN3 SPIB DUS2 RUBCNL TMT1A GM2A TSPAN13 SH2B2 POU2AF1 SKAP2 LTA4H IRF5 CD79B H2BC12 PTPN6 ENTPD1 TFEB KIAA0040 ATP10D HDAC9 SLC2A6 ARHGAP24 PLAC8 RAB30 HLA-DRB1 EAF2 CDK14 ABCB4 DHTKD1 HLA-DPA1 CD19 RRAS2 ADK DDAH2 GSE1 SNX3 CD200 C11orf24 SIPA1L1 IGL NT5C H2BC12L DTX4 CD24 MEF2C PCDH9 DENND3 RNASE6 TPD52 PNOC CD22 HLA-DQB1 HLA-DPB1 AIM2 CYBB B4GALT1 FAM3C CD72 OSBPL10 SYNPO HLA-DQA1 FCHSD2 SLC15A3 LHFPL2 CD1D CHST15 CACNA1A BLNK TRAK1 FCGR2C FCRL2 STX7 IRF4 TBC1D9 FCGR2B SETBP1 ANXA4 ARHGAP17 DNMBP BTK IRAG2 RASGRP3 PRKCB WASF1 QRSL1 JCHAIN LYL1 EHD3 HLA-DOB LYN HLA-DRA LMO2 SEL1L3 RNF141 BANK1 RFX5 COCH GGA2 TSPAN3 CLIP2 CXCR5 CD83 CD1C TCL1A TCF3 PDLIM1 LAT2 TLE1 PLCG2 ADAM19 SWAP70 HLA-DMA CD40 CR2 BCL11A HHEX RHOQ HLA-DMB STAG3 BEND5 ZMIZ2 TBC1D5 RABEP2 P2RX5 TCTN1 RHOBTB2 MAP3K14

Column: supp_gad.295857.117_Supplemental_TableS2.xlsx-GSEA_gene_sets-ICA_Sig2-Unnamed_1
Caption: Supplemental Material
Genes (187): CHAT UGDH ANKRD34C ENTPD1 SMPX IRF8 ZNF821 PHTF1 WWOX DDR1 LARGE1 OBI1 MAP1B TGFBR1 MAGEA3 KATNBL1 MS4A1 TMOD1 H4C4 CD80 SMAD5 RMI1 PTPRK DCAF17 TFPI2 FZD10 WEE1 FMO3 ZNF468 GSTA1 DPPA4 BCL11A LHFPL2 CNR2 GPM6A MPZL1 TSPYL5 BTK GALNT3 MYO1B KLHL35 PPM1D ZNF235 MCTP2 CNR1 HHEX GTPBP3 FPR2 CD22 SBNO1 TULP2 TCF4 HYDIN ZNF532 TOMM34 RHOBTB1 DTX4 AP1G1 COLEC10 NOD1 TRMT2B SLC2A5 TRIO STRN3 PEG10 HILPDA CPEB3 BANK1 SLC6A16 HDAC9 MCM2 FRAS1 NEK4 TCL1A TSHB MYEF2 HLA-DMB ADAM19 PDLIM1 ZC3H7B CTNNAL1 TIMELESS CD72 CLCN4 SPRING1 MOXD1 PLCG2 UST NEBL PARG BET1 HAUS5 GABBR1 PDE10A CD19 HLA-DMA TSPAN13 SERPINB5 GPATCH2L HLA-DRB1 RADX RAD51D ZNF682 PARM1 IER3IP1 GTPBP2 CCP110 SLC15A3 ITGB3 SOBP USP2 NIPSNAP3B CD79B CLEC4A CEP43 MTMR9 IQCB1 DPF3 EVI5 MTCL2 CR2 SCD5 MKLN1 RIC3 IL24 SLC9A7 GATM SEMA4F EHD3 FBXO4 PIP5K1B CPB1 TNS3 GRK3 HLA-DRA VAV3 KYNU ATXN3 TREML2 MYOZ3 TLL1 GSTA4 UTP14C RRAS2 SOCS5 DRAM1 SYK SLC35F2 DNASE1L3 SETBP1 MYO1E SLC4A4 KCTD20 PRPH2 HLA-DPB1 PTGS1 LY86 ATP6V0A1 PPEF2 TIAM2 RIPOR1 SPOCK1 CORO2B HESX1 ZNF552 CD200 PHLPP2 RPS27 MTMR10 POU2AF1 MEF2C IRF6 TBC1D12 CYP4B1 IRF4 CHL1 HMGCS1 BLNK FMO5 COLEC12 YBX3 HLA-DQB1 CDK14 GGA1 MROH9 ZNF536 GM2A

Column: supp_gad.295857.117_Supplemental_TableS2.xlsx-GSEA_gene_sets-ICA_Sig2-Unnamed_2
Caption: Supplemental Material
Genes (195): SLC16A3 PADI2 QPRT MARCHF1 LYN ITGAM CHST15 FGL2 SNX10 SLC2A6 CEBPB ADORA2B CCR1 HEXB HLA-DQB1 RPH3A KYNU IFI30 SPINT1 DSE GSN EAF2 HMGB3 HLA-DMB PRKCD GFOD1 RNPEP KMO NOTCH2 LILRB3 MEGF9 CTSH HLA-DPA1 RNASE6 NUDT3 CXCR2 CSF1R ORAI3 TNS3 PSEN2 CYP1B1 GM2A IRF5 SYK CLIC4 NREP ZDHHC7 DHRS9 RBM47 ENC1 NAGK IL13RA1 PHC2 APLP2 HLA-DPB1 MARCKS SLC7A7 TLR7 LAT2 CDK2AP1 CLPB ZSCAN9 TRAK1 NPL PLEK CYBB SLC11A1 BTK DGKG OAZ2 CD86 MEF2C FAM110B IL22RA1 MTMR11 NFE2 ICAM1 CYRIA NCF4 NFKBIE CDKN1C LRP1 GAB2 TNFSF13 CSF2RB TRIB1 CLCN5 PLXNC1 CD1C RHOQ CORO1C GCNT1 TLR5 FIG4 TSPAN4 ALOX5 SKAP2 SLC15A3 PLAUR KCNMB1 FCGR2A CD1D ADM PLEKHO1 VENTX TLR6 SNX27 PEA15 SLC43A3 SCRN1 HLA-DQB2 BASP1 CDKN1A VNN1 SH3BP2 SLC17A9 HTRA1 LILRA2 RUSC2 HLA-DRB1 LTA4H ACTG1 SCARB1 WARS1 BCL6 IFNGR2 SAT1 LYST AQP9 ADGRE2 SIRPA FGR TESC SCPEP1 CTNNA1 MAP2K3 HSBP1 FAM114A1 HHEX DENND3 IRF8 GRK3 TMT1A ANXA4 RAB32 MSR1 RGS2 CBFA2T3 ROGDI LMO2 ATP10D YBX3 SIDT2 HCK SUOX LYL1 PLCG2 LHFPL2 OPN3 THEMIS2 CCDC88A HLA-DMA SLC6A12 OSBPL11 TUBB6 PRCP CLEC7A REPS2 MTMR14 PTGS1 CARD9 MYD88 SLC31A2 RXRA HSPA6 ITGAX DYSF ATP6V0A1 RAB5IF NCOA4 RHBDF2 RNF141 CTBP2 RAB31 ENTPD1 STX7 COL9A2 LY86 P2RY13 TBC1D9 SERPINF1 RIN2 UPK3A ALDH2 P2RX1

Column: supp_gad.295857.117_Supplemental_TableS2.xlsx-GSEA_gene_sets-ICA_Sig2-Unnamed_3
Caption: Supplemental Material
Genes (196): PMAIP1 AHNAK SLC2A3 SH2D1A CD74 PRC1 EPS15 KLRB1 HMGB2 TRADD VDAC1 PREX1 TP53INP1 SPPL2A AQP3 CTSA GLB1 DEGS1 MCOLN2 SMC6 LIMS1 CDCA7 IQGAP1 SNX24 IFI16 CRIP1 EVI2B ARL6IP1 GSE1 LPP PHTF2 AHR MYO1F LRIG1 UBL3 TTYH2 NABP2 FAS ZC2HC1A ETV6 ST8SIA1 TIFA GOLGB1 PSMD8 ANXA4 TBK1 ELOVL5 TOM1 RNF139 NIBAN1 ALCAM EZR SYNE2 CD82 GNAI2 CXCR3 GOLGA7 RNF19B PHACTR2 SQOR MAP3K5 LDHA SEC11C OGDH TIGIT TIMP1 ELAPOR1 FAR2 IQGAP2 MLF1 STOM CCR6 TMEM64 DENND10 LIMS3 NCOA7 HNRNPLL ITGB1 TBCB ANXA1 ACOT9 TOR3A DUSP10 RAP1GAP2 COTL1 OSBPL3 GPR183 LGALS3 NOD2 RAB27A PFKP CLDND1 CBLL1 WEE1 ARHGAP18 RORA MIB1 SNX10 TANK CASK TGFBR3 FBXL8 ANXA2 RNF135 GZMK CDC42EP3 IL2RB AUTS2 TPM4 SEL1L3 AMMECR1 TNFRSF1B SLC6A6 SSR3 CD84 ENDOD1 S100A4 CD58 EEPD1 ARPC1B SUSD6 SRGN ZBP1 REEP5 CAPN2 SH3BGRL3 RAPGEF1 MIS18BP1 SIAH2 RSU1 AKIRIN2 SLC9A9 ZBTB38 HLA-DRB1 MAF S100A11 SMAP1 GSTK1 ATXN1 TNIP1 OPTN KLF6 MYBL1 GLIPR1 NABP1 CHST7 ATP2B4 CRYBG3 PEA15 JPT1 GPRIN3 EHD4 TAGLN2 TNFRSF4 ARHGAP35 REEP3 HERPUD1 PRKCD EMB DUSP5 LGALS1 IL10RA PLXNC1 EPHA4 GATA3 TTC39C CLIC1 DHRS7 ACVR1 SLC35D2 RAB11FIP1 NHERF1 PRDX1 PDIA6 PLP2 PDP1 RILPL2 DIAPH2 YWHAH RFTN1 NBEAL2 MYO5A CHST11 CORO1B SMAD3 ATP2B1 ADAM19 PIEZO1 KIF1B TUBB4B RNF214 MYL6 PYHIN1 PTTG1 ACTB CD99

Column: supp_gad.295857.117_Supplemental_TableS2.xlsx-GSEA_gene_sets-ICA_Sig2-Unnamed_4
Caption: Supplemental Material
Genes (188): ZNF165 CHFR BACH2 SWAP70 TCF4 GNG7 TLR7 TMEM156 CD74 ZNF232 YBX3 SYPL1 CLEC4A FCGR2C LAT2 RAB31 EMC8 SQLE LMO2 RASGRP3 SCPEP1 PIP5K1B COX17 MAPK12 PAX5 COBLL1 IGL RUBCN TMT1A DGKD JUN REXO4 HLA-DMA LY86 CD180 PTK2B P2RX5 SP110 HHEX CTNNA1 MICAL3 TMEM14B TFEB NUMB PTPN6 CCT2 ZNF106 E2F5 IL13RA1 PARM1 UBE2J1 GM2A BANK1 MZB1 HPS5 IRF8 TSPAN3 CCNB1IP1 ING1 COX15 TERF2 H2BC12 ZBTB5 CD1D CKAP4 CD72 HLA-DQB1 SYK BTN2A2 SLC15A2 CTSH ACP5 TRAK1 NASP PSMB6 GABARAP NADK CD79B CEPT1 RHOB SAV1 ADD1 HLA-DMB PUS1 PAPSS1 HLA-DOB POU2AF1 SIDT1 MED14 ALOX5 JCHAIN PSEN2 QRSL1 RABGEF1 CDK14 HSD17B4 OPN3 SPIB AGPAT5 KCNN4 MRPL15 CAT PDLIM1 ORC5 ARHGEF7 PKIG NT5E ADK GNA12 SLC15A3 IL4R OSBPL10 SIPA1L3 ALDH2 CACNA1A TNFRSF17 SERPINF1 LAMP5 S100A8 RUFY1 MRPL40 BLNK MS4A1 SCO2 TBC1D9 SCN3A COQ2 HESX1 ITPR1 SEL1L3 ZNF318 MICALL1 TMEM62 DUS2 SIDT2 WARS1 ZDHHC14 ADO LYN SEC23B TSPAN13 OAS1 TMUB2 MAP4K2 UROD IRAK1 PLCG2 TMEM243 PECAM1 PARP1 C5orf15 H2BC9 BASP1 EIF2AK3 STX7 SLC37A1 LYST CSNK2A1 HS3ST1 IRF4 FCER2 KIAA0040 MEF2C CD38 ISG20 CA2 DLAT H2AC6 TMEM70 MCM5 BMP2K TLE1 SHMT2 ERCC1 P2RX1 GSN SNRNP25 ARHGAP17 BCL11A CD200 EIF2B1 STAP1 CYBB COL9A3 BHLHE41 EAF2 USP22 TOR3A

Column: supp_gad.295857.117_Supplemental_TableS2.xlsx-GSEA_gene_sets-ICA_Sig2-Unnamed_5
Caption: Supplemental Material
Genes (193): CLTA STXBP2 SRXN1 REPS2 CEBPD PLXND1 SH3BGRL3 PGD SLC37A2 HERPUD1 AP3B1 GNLY PTPN12 LYST PDE4A EMP3 RHOC SND1 LIMS1 CYBA CAPNS1 CATSPER1 MAP3K3 SNAP23 TP53INP1 GUCY1B1 SGPL1 IRF2 DDIAS TEP1 UBE2J1 VCL FABP5 LAP3 IL18R1 DGKG DENND3 PEA15 WDR11 NBN STS SPOCK1 GSTP1 FTH1 CAT ADAM8 FUT7 SCO2 TTYH3 TGFB1I1 REL SLFN11 TMCC3 RNF149 RAB8A H2AC6 GSTO1 SLC6A6 GNGT2 HLA-DPA1 GALNT10 TMEM154 JAK2 DPYD CD244 SAP30 DUSP22 TM6SF1 DUSP5 SSR3 NAMPT CEBPB OSBPL5 SETBP1 AHR DYSF PRR5L GSE1 PDGFC PLSCR1 QSOX1 AIF1 SLC7A7 MYL6 PLEKHO1 PDLIM1 ARHGAP26 CTSZ GSR B3GNT5 RAB27A CARD9 GABARAP LSP1 TMED5 BCKDK VAMP3 GNAI2 MPP1 ACTN4 ENG ZNF710 LY96 ACTB ATP2A2 LTA4H STOM PLEKHG3 NFIL3 ARPC1B SH2B3 TBC1D8 PTGS1 UBE2E1 PPP4C ZDHHC7 PIP5K1B CDK2AP1 CSF2RB CAPG ACER3 TMEM59 MAP3K8 C9orf72 TNFSF13 RGS2 SESTD1 ARSB GRB2 YWHAG RNF130 NAGK TM9SF2 DNAJB11 MPST ZNF385A CYP1B1 MCTP1 OAZ2 TPST2 CFD ANXA4 FNDC3B USP15 POU2AF1 FEZ2 CDKN1A GALC ATP6V0B SLC31A2 GDI2 SLC22A15 C3AR1 PHKB GUCD1 TLR6 MEIS1 LILRB3 CCDC50 COPA DGAT2 SRC ZMPSTE24 EFHD2 RTN1 CLTC MTHFD2 NAGA RNF144B TKT TMEM40 CTSA B4GALT5 RHOU LILRA6 EPAS1 GLUL RAB10 SECTM1 ADAMTSL4 CD9 FUCA2 HAL SYT17 RALB RASGRP4 HVCN1 GRAMD4 WDFY4 NOTCH2 TRAK1 SLC15A4 AKIRIN2

Column: supp_gad.295857.117_Supplemental_TableS2.xlsx-GSEA_gene_sets-ICA_Sig2-Unnamed_6
Caption: Supplemental Material
Genes (198): LILRA2 NUP62 CCR1 PTTG1IP RNF130 IFNGR2 DUSP3 ARHGEF10L OAZ1 GAB2 FCGR2A ADAP2 NFE2 SLC27A3 PLXNC1 TUT7 NCF2 STX12 FTL NOD2 CAPZA1 GLRX BID NSF MEGF9 C5AR1 IFNGR1 UBA3 CREG1 LGALS3 MICAL2 ATP6V1A FCER1G GLRX2 TNS3 LYZ ASAH1 SPI1 SLC31A2 NCOA4 CORO1C FGR S100A8 DUSP6 MANBA METTL9 CAPG ILK NEU1 IFI30 FKBP15 STX7 SLC16A6 LILRB3 HK3 ALOX5 TIMP2 FCN1 NAGK KCTD12 PLXNB2 NIT1 SNX10 CTBP2 MNDA PISD ARHGAP26 S100A12 GLUL GRN RAB31 CTSS FLVCR2 S100A9 CD93 PTPRE DPYD FGL2 ACSL4 DOK1 MGAT1 MFSD1 ZMIZ1 CD14 AKR1A1 PTGS1 FEZ2 MARCKS MED8 FPR1 YBX3 HSBP1 FUT4 PLBD1 LILRB2 ABHD5 TBC1D12 ATP6V0D1 HEXB SDCBP CHST15 PPFIA1 CTSA UBE2D1 SLC7A7 DMXL2 EIF4E2 LAT2 GCA FOS PLSCR1 IL6R SYK PILRA CSF3R ITGAM VAMP3 WASHC4 BCL6 PLCG2 TYMP CYBB GABARAP IRF8 TLR2 GPX1 IGSF6 TNFSF13 SLC11A1 GAPDH SMCO4 CSTA LILRB1 SIGLEC9 S100A11 CLEC4A VNN2 LY96 TNFAIP2 TALDO1 SEMA4A HCK VCAN CTSH CLEC7A GLB1 FBP1 SLC15A3 SH2B3 EXOC1 HSPA1A GNG10 PCTP PDLIM5 ATP10D APOBEC3A CASP1 RAB32 CEBPD COQ2 SNX11 ANXA2 NPC2 PGD TNFRSF10B CTSB CKAP4 KCNMB1 AP1S2 PSAP ATP6V0B CYRIA PRKCD DAPK1 GNS E2F3 CDC42EP3 MTMR14 DIAPH2 CSF2RB CD36 SCPEP1 TIMM8B NADK TBC1D2 NPTN ADGRE2 RXRA RIN2 CTNNA1 SIRPA IRAK3 TPP1 NOTCH2 QPCT CLCN6 KLF10 KLF4
